Source: Rummagene, which extracts columns of genes from supplementary tables. Genes are given as human symbols even where the study used another organism, and not in the table's order.

Genes (11): IL7 CCL19 S100A12 CXCL10 TNFSF14 CXCL11 CXCL9 IL10 CXCL6 IL24 OSM
Column: rmdopen-12-3-s005.docx-0-Protein

Paper: PMC13504898
